Paper: PMC5382432
Gene lists read by software from the paper's tables and supplementary files (Rummagene). Names were converted to human gene symbols, whatever the organism studied; row order is not kept.

Column: 12974_2017_Article_855.nxml--Marker
Caption: imaged using Olympus Fluoview FV 1000. Antibodies used for immunofluorescence are listed in Table **2**  List of antibodiesIBA1PU.1SOX9GαT1CALBINDINCHX10BRN3AGFAPS100βNCANTXNIPphospho-SMAD1/5/9phsopho-TAKβ - TUBULINGFP
Genes (8): AIF1, GFAP, NCAN, POU4F1, SOX9, SPI1, TXNIP, VSX2
